Source: Rummagene, which extracts columns of genes from supplementary tables. Genes are given as human symbols even where the study used another organism, and not in the table's order.

Genes (1750): FGF13 MYLK4 RNPEPL1 MYH11 THRSP MRAS NR4A3 NCAPG ANGPTL4 MIEF2 CENPF MCL1 VCAN ELN NARF AK7 TMC5 UQCR11 DAB2IP HSPA5 MAPK8IP1 ASPM NOB1 JUN PFKFB3 NAP1L4 MCAT GLRX HTRA1 CASS4 INSYN1 ARVCF ROBO1 PHLDA2 RND3 PPP1R3C MDFIC JCHAIN DOT1L SCUBE2 HYAL1 NEK6 CEP85 LY6E HSPB3 TRPM5 STEAP4 SLC2A10 LONRF3 DYRK2 AVPR2 BCL2L14 PSPH ADAMTS13 EPB41L1 EIF4G1 MTCH1 ATP2C2 SPSB1 PIEZO2 GIPC2 FRAS1 ATIC SLC30A9 TBC1D22A CLCC1 GJC2 ABCB9 PISD RERG GFOD2 AKR1D1 SMAD3 STXBP5L OSBPL8 DISP1 KPNA1 DEDD ANKRD2 AGT PNRC2 CA9 FREM2 PDK4 CDC20 PAQR7 HNF4G CRCP MON1A CETP DMGDH ADPRHL1 FBXW4 NAT9 USP53 ADA CLEC3B FSD1L AMPH TSPO2 TAOK3 RAB26 TOB1 MYMK ITGA6 CALHM5 EPB41L3 IGFBP1 MAMDC2 CAPN13 ANGPTL5 DNAJC5 TRAF3 CHKA RGS8 GRIN2C LRP11 GCLC MAPKAPK2 PPL BBS4 SMC2 TAPT1 SLC9A3 SLC45A4 PARM1 SH3BP5 LONRF1 CLOCK NDUFB5 CDT1 TNFSF10 F13A1 TBC1D19 EPHA10 TDRD7 GAR1 EDNRA COL18A1 C8B PRKAB1 SRF STARD5 FGF16 PCYOX1 FDPS ACTC1 GTSF1 SLC25A16 ABHD17C RELN ATF3 FRMD3 SUSD6 OSR2 ACE2 ETS2 MTURN RFX7 DDX47 ODC1 LPL PKIA LGALS2 DPT B3GNT9 DBX1 CORO2B FKBP1B PROCR KLF2 CERK IL33R UBE2N TBC1D16 NALCN F9 USP31 ADAMTS2 NEXN DIPK1C PDP1 HNRNPD RGMA FAM114A1 SLC30A10 CDHR2 COL5A1 DDA1 CCBE1 LHFPL6 KLF9 ATF4 SNAP47 RBM47 FSCN1 DYNLL2 CHRNA4 NCOR2 C1QTNF5 ATXN7 ADAMTS6 BDH1 ZBTB46 DUSP5 PLA2G2E BRCA1 RPRD2 RAPGEF5 C8A PLVAP SLC16A3 LPAR1 BBOX1 DDX3X SEC61G BICD2 GLCE GC PTGDS DNAJC1 MND1 PPARD MNT GOLGA3 HOMER3 CHRND GCLM DCX PNRC1 PCNP KLHDC3 RGN PDRG1 BMP5 SLC22A3 RBP7 UBP1 SYT14 RPP14 PHF21A KIAA1671 SPON2 SOCS5 MSTN CCNI TUBB4B DYNC2H1 ANKH USP7 TAGLN3 EYA4 CALR DIAPH1 RRAGD YY1 SLC41A3 CTDSP1 PLPP3 HIC1 NUF2 DHRS7B RC3H2 HINT3 PAPLN ARHGAP22 HSPA4 MYBL2 PPIA BBS2 DNAJC2 KNL1 MYCL FBXO42 CPEB4 COQ7 EPSTI1 MASTL UTP11 S100A4 RAB33B GLUL ARF6 MFN2 FBLN5 MFHAS1 MAP4K5 MICU1 C1QA PLXND1 NXNL1 COL1A2 SERPINA10 WFDC1 DNAJB4 RAB40B CHURC1 TNKS2 ASB4 MT-ND2 PRELID3B CKAP2 PTGFR FGFR1 METTL6 ATP6V0C MYF5 KLHL24 EZR CA8 SLC2A4RG HNMT BCL6 TOP2A NRP1 PIK3R1 TRAM2 SPINK7 CRIPT ZNF319 CRISPLD2 PPP1R12B ATP1B1 ACVR1B RNF44 TPH1 MBL2 FAT1 TAT DAB2 KPNA2 FHL1 CYTH3 WASF2 MAFF AFF3 C5 NRAP SI ESR1 AFAP1L1 DPP8 CKMT2 GXYLT2 ADAMTSL1 GATAD1 SAMD4A GUCY2C RAI1 NETO2 PRELID3A SLC35F3 HSPA8 GADL1 LIPG AHNAK2 FETUB CDH1 IGF2BP2 COL6A1 PNPLA2 MEP1A BUB1 BTRC ZNF302 SLAIN2 HERC4 ABI3BP ST3GAL3 SURF2 EXOC7 NPNT YWHAH ORC1 DDRGK1 TESC EGF CASZ1 CFAP100 PPM1D NOL6 DSE GRB2 NRIP1 BHLHE40 KCNC4 HADHA ASAP3 CCDC80 NIBAN1 JUP OSBPL6 SLC35F6 RASSF3 AFG2B SSH2 LAP3 FNIP1 PENK RRM2B TAF13 ALKBH4 TRIB2 HPX AKAP6 APOLD1 ALPK2 APOB AZI2 LY75 BMP7 CDH6 SLC16A9 TAF5L ASB1 CDH4 PIP4P2 GAMT ST3GAL4 RNF19A NRXN1 PLCXD2 GSTA3 PIM1 MYLK2 VCL ENPP4 FBXO32 RXRA DNAJB2 CDC34 EEA1 MEF2C SDC3 MYO18B CP LY86 SUB1 MAP2K3 DMRT2 PLA2R1 LONRF2 FOXRED2 UHMK1 PGPEP1 MAPT RIC3 RABEP1 SLC16A6 ARID5A CSNK2A2 KDR XYLT1 AZIN1 FAM110B BFSP1 ESR2 PLK2 KLF4 PSAT1 DNASE2 ITGA4 CLMP RAD52 NGFR COL4A5 CSRNP1 TRNAU1AP IGSF3 CA12 PLK1 CPT1A RBM12B EMID1 TMEM201 TPMT KCTD20 CAPRIN2 SLC4A4 GPX7 WFIKKN2 CTLA4 TEX2 PHEX SSTR2 SLC6A19 TBX15 MICAL3 NDUFA2 SPARC RADX SELENOK MYOD1 SATB1 RAB38 GADD45B TNFAIP3 FGB E2F6 PRPS2 NRG3 LSM14A GJB6 VPS26B NOX4 COL8A1 DUSP1 PSMA5 ANKRD54 TMTC1 BCL9L GNPAT PRCC CBX1 KL NMNAT3 BUB1B IFRD1 ALB CUBN ISM1 ZHX3 TGM2 HSP90AB1 TRNT1 CMPK2 CLSTN2 MTHFD2 FXYD6 JMJD6 PSD3 CRKL SAR1B GID4 TNFSF8 PPP1R15B SFRP2 PAH HOOK3 EVA1A MT-ND3 CYTIP CTIF CIDEA KIF11 LMCD1 CTSK TRAF4 PLB1 PLS1 KNG1 OXSR1 HIF1AN MUC13 ONECUT3 AP1S3 DSP IGSF11 CALML4 CPE RAB2A AFF1 MATN2 DDX24 COL22A1 OLFM4 EDNRB CD38 IL6 LCAT WSCD1 RRAD CCN2 GALNT16 GABRA1 PEAR1 HADHB PRELP LUM ERBB4 ADGRB1 BOC C7orf25 JPH2 SORBS1 SCEL NFASC CYP1B1 SH3TC1 ST3GAL1 PTP4A1 EMILIN3 XDH KIF23 TJP2 CRELD2 MUSTN1 C1QTNF2 KLF5 PIK3IP1 EPB42 DGAT2 BBS5 HS3ST5 ADAMTS1 SERPINB10 ADM KY DACT1 SLC22A23 MEF2D CLIC5 PPIC PMP2 TAGLN CPN1 TSPAN1 IL2RB E2F7 ADAMTS20 HPD THAP4 LARP4 ACOT11 ELK4 OLFML2B CFAP58 TRPV2 RUSC2 SLC25A38 XIRP1 PRDM4 DSCC1 TRABD2B DNAJA1 SIMC1 TMCC3 EPHB6 TAB2 PTDSS2 KMT5A SNAI1 USP44 LRRC8B CEP170B MBNL3 SMYD1 CXXC5 TRPC3 PRKAG3 SLC9A2 HIPK2 STON2 UBE2V2 CDK1 BRD3 GALNT7 STAB2 NLK WDCP LAMA4 TMEM164 GDPD1 FBN3 PPDPF MAP7D1 FAP OSBPL5 MSRB3 COL4A1 FNDC1 RGS1 GRID2 MEGF10 C11orf24 FZD2 FRMD1 SEC24D AMPD3 NABP1 TIPARP DICER1 ZP1 REEP6 GTF2A1 LGALSL BEST3 KCNJ8 PLXNA4 MED1 TAF11 TNFRSF1B ANKRD52 IL2RA WNK1 ADAMTS7 SLC24A4 SIX4 CHCHD10 MEGF9 CCDC6 DUSP23 TBC1D22B MDM2 DPYSL3 ENOX1 MAP1A CHIA AR PHGDH GGT5 SMURF1 NDST3 SEMA3A NUDT8 TMOD1 MGP TSPAN9 SLIT3 CDKN1A PLA2G15 JPH3 CRLS1 BLOC1S5 UTP4 PLIN1 TAP2 TRIL PARP16 PIM3 MYC SLC35D1 HSPB1 PGM5 ATP8A1 RIMBP2 CREBL2 MYO1A CERCAM C6 GNA12 CILP HDAC9 SLC25A19 COX5A THBS1 FAM13A FBN1 PDE4B SLC4A1 PDSS2 C1QB NOX3 RGS4 RNF141 ECRG4 AMPD1 OAF RAB20 SLC25A25 LRRC17 ARMH4 CD80 RAPSN RAB35 C1orf21 WBP1L PLEKHG1 BCAT1 KLF11 GATM PPP3CA CCNK STK24 PODN EIF4EBP1 TBPL1 CTDSPL COL3A1 MICAL1 NUP43 APOH INSIG1 IQUB RHPN1 IGF2BP1 LSM10 IQCB1 SPRY3 TK2 DDX25 RGS2 BRD10 ACSL4 SGK1 TFRC MBNL1 GRAMD4 KIAA0930 KLHL29 SULT1B1 FSTL1 IMPA2 ZNF395 TPPP3 IGFBP4 RIN2 LCT SLC45A3 PABPC1 ENTPD1 PFKFB1 ABTB1 CLC CREM PDE9A SOBP PRKAA2 ZNF365 COL6A2 CDH17 CD276 PER3 AGXT2 EYA2 FABP4 VEGFA RBP4 SPART STEAP3 MSL1 ASNS MT-ND5 BMI1 PPM1J PLCD1 EIF1B SLC25A39 SACS MZB1 TAB3 MAT1A IKZF1 PPP1R17 TOB2 FAM76A ALKBH5 CPB2 PATL1 EGFL6 MPPED1 TMEM63C DGKZ ALG14 ATG16L1 MT-ND4 SOCS3 AHSG FGF7 ASNSD1 FBP1 CCNG1 PPP1R2 DUSP7 SEC14L5 ANKRD50 CH25H PTGFRN JAM3 LSM7 GRPEL2 ZNF385B AS3MT IL21R ZFAND5 OTUD3 SMARCD3 LYG2 MGLL EPDR1 RAB5B CX3CL1 SDF2L1 BANK1 DUSP26 FGG SLC25A29 P4HA3 COL4A2 EXOSC10 PSKH1 PPP1R16B RPS21 AURKA SH2D1A MXRA5 DESI2 OLFML3 EBF2 MITF P3H4 MLF1 CCL19 GPR132 SERPINC1 ENPEP CCN4 SBNO2 USP14 PPM1A SEMA7A FHL5 GFOD1 ALG12 NAA38 UGT8 FBXO40 DHRS7 MN1 PCDH18 AKT1 CDCA7 PSMD7 NDUFA1 KIF20A NCAM1 TEAD4 NR4A2 DCBLD1 DTWD1 HPGD DPH3 CDHR5 HMGCS2 GTSE1 CXCR4 RBP2 GPX8 GAS2 R3HDM1 SNN ZFAND6 EDN2 TSPAN8 ZNF423 ACE ZBTB42 TESK2 SRSF3 QSER1 MKI67 TENT5C FBXL2 GNA13 EXO1 UBAC1 WDR26 LCLAT1 RC3H1 MICALL2 CAMK1D VEGFD GCH1 SERPINF2 RAPGEF3 AADAT CCDC12 F5 COLEC10 OGN PLEKHA5 MYB PODXL2 SLC2A12 SELENOO BACH1 SPIC DIPK1A MMP16 ZNF385D IPPK ADA2 AGO3 GPX2 PAMR1 CCN1 OSMR LACTBL1 MT4 TMEM26 FAM174A ULK2 OVCH2 ADIPOQ SLC37A4 HSPA4L SHOC2 DCLK1 SLC15A1 MARF1 DCN PTPRQ VCP PRRG3 DNAAF4 BRD4 LGALS4 MAP3K8 EIF5A2 HECA PIK3C2B CCDC126 RNF149 KDM7A MSH3 SLC4A11 ABCG1 DCUN1D5 LARGE1 ESM1 UBXN2A PJVK ANLN SHF GTPBP2 TTLL4 PDGFD PGAP3 COMP MTCL1 CRY1 NOS1 CDK2 HK2 CEBPB ADAM19 IGF2BP3 WNK2 NMRK2 BDH2 BCHE RASD1 SELP UBE2C ARHGAP28 SLC16A10 ASB2 PSMG3 PTPRF RPS28 SCG2 NCAPH ISX LYSMD4 COL6A3 CDON HSPD1 MCM2 FGFR1OP2 EPCAM PPP1R3D RHOBTB3 RAPGEF1 NEMF PTTG1 FAM180B FAT4 MMP28 NBEAL2 HDC ADAMTS18 SERPINF1 CALM1 VTN ACAD9 ELL2 SPOPL HERC3 NDUFS3 ANKS6 HAGHL ITPR3 RAD54L2 COL11A1 TENT5B PLXDC1 COL15A1 FEM1C UPB1 PDGFRL PXDN ITGB6 MCRIP2 MDN1 FGF1 YPEL1 R3HDM4 FGL2 RSAD2 KLHL34 BTG2 CD93 CEP162 THY1 CDCA8 ABHD2 LRIG3 HS1BP3 CPXM1 TM2D2 PROSER2 DPP7 CLIP1 CAT UACA ZNF703 SH2B2 MYBPC1 TXNRD1 MED13 HECTD2 RALY GALNT17 RASA3 FMOD SHOX PPP1R14C MYOCD SAT1 COX7C BEND3 GUCY1A1 ABCG2 CENPE TARDBP MB NIM1K CHMP6 OTUD1 CDH2 PMS1 MKNK2 FREM1 SLC25A30 PARP12 ARRDC4 TMEM45A ZNFX1 FKBP10 DGCR2 FMN1 CREB5 TLK2 YWHAG CCNB2 SPEN PRKCA DNA2 KLHL36 DNM1 SMO EEPD1 ARL8B SYT4 ARHGAP40 PTH1R NFKBIA SEMA6A LPAR4 AGPAT2 DHRS7C NFKBIZ RNF144B MARCO MCF2 TENM4 DECR1 STK38L SEMA3G DDT CITED2 DUSP10 SAMD8 LVRN SBNO1 PIGR COQ10B SLC25A42 S100A10 INSC MRC2 FOSL2 CCND1 GIP ZBTB16 TAF3 RPS6KB1 SELE PLK3 KBTBD11 GABRD NUP205 PLA2G12A DLK1 CKS1B BEND7 DPYS THSD7B TGM4 TMEM203 ANGPT4 USP2 NID2 GRHL2 RXFP3 ITGBL1 MIER1 FHL2 PPP2R3A TET2 FABP6 OSBP2 XBP1 FRZB SCARA3 GPR146 EDIL3 DGKD KCNE3 OLFML1 EGLN3 CNOT6L IP6K2 TRIM63 MYO10 PPM1K KCNH7 KIAA0232 SLC35A3 RNF207 MCOLN2 DIAPH3 ANKRD12 PPP1CC GNMT TNIP2 ANKRD33B BRPF3 TTYH2 KIF18A MAPK8 PCGF5 ATP1B4 SYPL1 LMTK1 GATAD2B IL1RAPL2 FHIP1A BAZ2A GRB10 THBS2 OGDH OSGIN1 ELL KREMEN1 SYNPO2L TTF2 LRRC4C KCNA2 EIF4E3 SLC9A1 VIL1 KLHL40 GALNT15 AFF4 TLN2 GRIN3B MERTK DENND2C TF SLC16A1 BACH2 CDC45 USF1 KLF15 FAM78A TNC TSN SESN2 ZBTB37 FARSA AFAP1L2 CPEB2 DSEL IL18 SAP30L ADGRL3 PSTPIP1 SLA FLT1 HJURP AKTIP RNF170 TSC22D3 TIPE3 SRGN FOS NAMPT TAL2 PDE10A WIPF2 CPEB3 MAP3K4 WDR83OS C6orf62 STBD1 COL5A2 RPIA CNR1 WNT5A CIT HERPUD1 LYN GMEB2 GJA5 FGF18 SCRN3 CNNM1 SERPINH1 SETD7 FAAH BMAL1 LRRFIP2 SLC25A47 TUSC2 SCARA5 P2RX5 MTF1 SMTN PXDNL XRCC3 NOC4L JMJD1C TMEM37 CEP43 PKD2L2 SLC44A3 ZNF609 ASCC1 ACOD1 CA3 SPON1 KCNN3 WASL RNF213 HNRNPH3 IKZF5 NEK2 ADAMTS19 ADAMTS5 MSC PITPNM3 ACSL1 MFSD2A B2M SMPD1 EGFL7 SOS2 CAPN5 HSPH1 TIMP3 COPS7B MALT1 AMD1 GNAO1 EP300 RANBP9 TLR5 DCTD KIF15 FOXO1 SPP2 BCAR3 CCSAP HSPB8 AKAP7 KIT ZFAND2A ENKD1 CCDC180 ADGRG1 TNFRSF21 ZNF462 MORN4 PM20D2 HAPSTR1 CLIP4 UGGT2 TNFRSF6B RAB12 PRDM16 VASH1 GFM1 CISH SLC16A2 ETV1 MVD SERPINA4 KANK1 ANKRD10 LYVE1 PTGES TNFSF13B LTBP1 TMEM161B SEMA3D NTSR1 QPCT SLC38A2 LARP1 HELZ2 GTF2I MYCN ST6GAL1 NR3C2 VPS37B NUDT3 PCSK1 SGMS1 ABRA LMOD2 DNAJB5 NTRK3 CDC42EP3 ZNF521 NAPEPLD PTPN11 POLB CNTNAP5 MT-ND6 GINS4 HSPB7 KIF4A XPA P3H3 CD34 HNRNPA2B1 COL28A1 TLL2 SIK1 NUSAP1 RRM2 PPM1L PPP1R27 MMEL1 GSC CHAC1 SAMHD1 HSP90B1 MAP6 PRKD1 LGALS1 MMP17 RERE CPZ CCDC3 BAG3 CCNE1 CNDP2 ZHX1 DNAJC6 SLC47A2 BATF3 TLE3 TNRC6B GEM DACT2 MRPL10 PTEN TDP2 FRMD7 CHAMP1 EPHA3 RFK FAM185A SEMA3C DAPK2 AGTR2 PLIN2 RCHY1 KLF10 LAPTM4B MPZL1 NT5DC1 ZBTB18 PCYT1A MMP2 SNRPA1 NDUFC2 MYBPC3 ENO1 MINDY4 SHLD2 PIK3R6 ELOVL1 STC2 PROCA1 PHC2 CD55 ADAMTS12 NCAPG2 MYOC COL16A1 RUNX2 CR2 SENP5 COL20A1 UTS2R SLC25A17 MBP BNIP2 ANKRD9 PPP4R2 HAO1 PERM1 GTF2IRD1 FKBP4 ELF3 KLF6 HRG CGN ANKRD1 ARMC1 POFUT3 NELL2 FBLN2 HSP90AA1 ZNF598 NECTIN1 DOCK2 LRRC8D CPAMD8 HMGCS1 DUSP8 PPDPFL SGMS2 NPTX1 DNAAF9 ANOS1 SLC27A1 PIP4K2B PI16 KLHL30 EIF1 RASGEF1B SDHAF3 FBXL7 ALDH1A1 ISCU TM4SF18 FIBIN NREP CISD1 RACGAP1 RPL22L1 GIT1 LIFR TRIM55 AEBP1 ANTXR1 PPP1R36 SBK3 TUBAL3 MT-ND1 MAPRE2 IL13RA2 SPTBN5 TMEM184B B4GALNT3 MAP3K15 NAV3 ABCB6 BTBD7 MXRA8 FOXO3 FGA CCR8 PACSIN3 CLTRN IFT172 POLQ TIGAR PI15 ERRFI1 GLS PHOSPHO1 CARMIL1 ECT2 F3 MGRN1 MMRN1 NTN4 SBK2 SLC22A4 RETREG1 MRPL18 CDK17 CD9 RFNG TTLL9 TM4SF4 LIN7B RNASET2 NDUFB3 TRIB1 SESN1 KAT2B EIF4G3 ATP6V0D2 UBE2D1 SOS1 KPNA3 CYP2R1 CCNC FBXO45 MCUB ABCB11 FZD3 ZNF628 CDKN2C CDR2L MAFG CA2 IBTK GRSF1 NDE1 PROKR2 PCSK5 CILP2 PDGFRB MBD5 LRRC2 TIGD3 DDX6 DCP1A ETNPPL LAMB1 AOX1 NLE1 FAM110A EMILIN2 FOXK2 NFIL3 HBG2 ARL4A NCEH1 NDC80 GYPC HGFAC VEZF1 EDA2R CREG1 EGLN1 IP6K3 FHL3 LRRK1 PGAP2 AQP4 CIP2A RNF214 TRIM8 CKMT1A MMP23B PON2 OTUD7B VIM SYNM CUL5 ARF4 ABCA5 RIPOR2 NOTUM BTBD1 MYOG ELK3 ENTPD2 NFATC1 FBRSL1 LIMS1 DYRK3 HACD1 EEIG1 EPHB2 MAT2B PDGFRA DKK3 ORMDL1 ICOS PTP4A3 KLHL25 KCNQ5 SARDH ARRDC2 PLCD4 PTPRS ADAMTSL2 RBFOX1 FST NID1 MYH6 UNC45B RPL38 GFRA2 DLC1 GZMA SNAI2 ANGPT2 C1orf198 PER2 ACTG2 RFTN2 CCNB3 SDK1 RCAN1 AMBP EGR1 AOC1 ZC3H12C HNRNPA3 PLAC8 SGCA TTPA CHD5 KCNJ2 CSRP1 KAZALD1 SVEP1 TTR SCD NCOA4 DNAJA4 ST8SIA6 NTN3 ARRDC3 DNAJB11 MYO7B GASK1B AK4 SLC7A5 TMEM17
Column: Table_4.xlsx-DEGs-Unnamed_2
Caption: Figure 1A, and a list of these DEGs among six comparisons was shown in **Supplementary Table S4**  Click here for additional data file

Genes (7): HSPA8 FOXO3 CHAC1 DYNLL2 PDK4 HOMER3 CISH
Column: Table_1.docx-0-Gene
Caption: for normalization of target gene data. The sequences of qRT-PCR primers are listed in **Supplementary Table S1**  Click here for additional data file

Paper: PMC6431651
